Source: Rummagene, which extracts columns of genes from supplementary tables. Genes are given as human symbols even where the study used another organism, and not in the table's order.

Genes (6): C6, C2, C4A, C3, C7, C5
Column: 13550_2025_1221_MOESM1_ESM.docx-0-PET_scan_sequence_and_duration_to_cover_A_whole_brain_B_heart_and_lungs_C_liver_gallbladder_and_kidneys_and_D_urinary_bladder_small_and_large_intestines

Paper: PMC12078849
